Source: Rummagene, which extracts columns of genes from supplementary tables. Genes are given as human symbols even where the study used another organism, and not in the table's order.

Genes (7): F9, F2, F5, F10, F11, F7, F13A1
Column: ijms-20-03036.nxml--Prevalence_in_the_Population

Paper: PMC6627357
